Paper: PMC9690880
Source: Rummagene, which extracts columns of genes from supplementary tables. Genes are given as human symbols even where the study used another organism, and not in the table's order.

Column: genes-13-02019.nxml--Unnamed_8
Caption: For all the panels performed (92), the overall diagnostic yield was 34.7% (32/92) (see **Table 1**)  Prenatal assessed cases. Data of both prenatal and postnatal panel testing were achievedManagement Implications (RR%)COL2A1INPPL1PTPN11NEBKvDMR2 loss ofmethylationIL2RGKRT14ALPLL1CAMSLC26A3FGFR3RPGRIP1LPEX1ZSWIM6RNASEH2CCOL11A1RYR1NIPBLFGFR2FKBP10RUNX1PHEXTSC1SOX9RASA1TWISTDMPKCARS2 (NM_ 024537.4): c.563C>T,p.Thr188MetLZTR1 (NM_006767.3):c.2063G>A,p.(Arg688His)ABCG5(NM_022436.2):c.235G>A,p.(Gly79Arg);FREM1(NM_144966.5):c.987A>T,p)Lys329Asn);MPL(NM_005373.2):c.655C>G,p(Gln219Glu)KAT6B(NM_0123303.3):c.1217G>A, p.(Arg406Gln)matGNAS(NM_000516.4):c.349G>A,p.(Val117Met),matTUBA8(NM_018943.2):c.1118G>A,p.(Arg373Gln), hetVLDLR(NM003383.3):c.836G>A,p(Arg279Gln),hetFBN2(NM_001999.3):c.8363C>T,p.(Ala2788Val), hetFREM2(NM_207361.6):c.9038C>T,p.(Thr3013Met), hetRECQL4(NM_004260.3): c.551G>A,p.(Gly184Asp), homMYCN(NM_005378.4):c.718G>A,p.(Gly240Ser)CANT1(NM_138793.3):c.872C>T,p(Thr291Met), het
Genes (8): AMER1, CHRNG, EFTUD2, FGFR1, RYR3, SON, TRRAP, WDR37
